Paper: PMC3884652
Gene lists read by software from the paper's tables and supplementary files (Rummagene). Names were converted to human gene symbols, whatever the organism studied; row order is not kept.

Column: supp_042143.113_SuppTable2.xlsx-Sheet1-Unnamed_1
Caption: Supplemental Material
Genes (705): TP63, PRORP, UHMK1, FNBP1, YBX3, SF3A3, PATL1, ZNF823, DOLPP1, VEZF1, RO60, SEC23B, LMNB1, TP53INP1, ELP2, RBM15B, DGKQ, BNIP3, ZNF606, GTF2E2, CDC25A, MLLT10, CBX3, POLDIP2, EOGT, KBTBD11, ONECUT2, CISD1, CUX1, HSPA8, CYP2R1, NFKB1, FAM3A, NMT1, LARGE1, VPS37B, PDCD4, TXLNA, EDN1, KTN1, MACIR, FUT4, SLC16A9, KHNYN, POLR3F, GINS2, MAGT1, ARMC8, SDC4, HMBS, TRIM27, VIRMA, FOXRED2, MKKS, KRT80, DNAJC27, RABGAP1, CCNB1IP1, GSR, BRD10, NUDT22, EEIG1, ATP2A2, ADCY9, SNX14, SEH1L, OPA3, FAABTP, SLC25A37, CLIC4, KIF2A, ERO1A, EIF5A2, CDPF1, HYPK, PHETA1, GMCL1, TENT5C, DNAJC30, BNIP3L, KCTD10, TRPC1, B3GLCT, BICRA, PUS3, TRIM52, MED19, KLHL12, GMEB1, MRPS34, NAP1L4, RIMS4, CPSF3, FLNB, HSPA5, HBP1, NEMP1, VPS8, USP46, CSTF3, DDIT4, SOD1, FIS1, COPS4, KIAA1671, ATG12, XPO6, CHST12, OSR2, RFWD3, RPN2, PIGC, CUTC, OSBPL8, DENND1B, BMI1, WDSUB1, DYNC2I1, FAM156A, ZNF343, PPP1R13B, ESR1, DNMT3B, ZSCAN32, SUGP2, ZNF841, CKAP5, TSLIG2, PARK7, KANSL3, AKAP11, HARS1, PPM1H, CCT5, AAK1, NT5DC3, ARCN1, TTC23, TDG, NBL1, OXSR1, GARRE1, ANAPC4, RPN1, EGR3, TRIM68, NUP43, SERINC1, ZNF438, PIGA, DENND4C, GMNN, KDF1, CCNA2, RXRB, B3GALNT1, GIT1, ARL15, UBE2E2, MAPK7, ZKSCAN3, SGK3, FIP1L1, PRRG1, XPO5, PDCD6, EP300, HSP90AA1, ALDH3B2, SLC25A20, SPSB1, GNB1, AP3M2, JARID2, AGO2, IKZF5, ZNF490, C1GALT1C1, TMED5, FYTTD1, EIF4ENIF1, EEF2, PDXK, NEDD9, TACC1, TMEM117, ZZEF1, CAV2, RDX, DHCR7, TNS3, PCCA, CSTF2T, RIOX1, RFX7, HSD17B4, COG1, HPS6, FAM156B, RIOK1, MPZL1, OSBPL1A, FKBP11, XIAP, TXNIP, COQ10B, MRPS5, HMGCR, LIN7B, PMP22, TRAK1, GSK3B, PANK1, MEGF9, NSD1, AKIRIN1, NELFB, SP1, STARD7, MTFMT, YARS1, TMOD3, TRMT10A, FAM20B, DORIP1, RAF1, SRPK1, CDS2, HEATR6, RIOK3, ELF4, CDCA7L, ZNF407, POU2F1, PACC1, SLC35D4, MYO5C, CREBZF, PKIB, ICE1, PSMB2, RAD17, AP4E1, ZNF69, CTBS, PPP4C, CD163L1, FOXJ3, TRIM25, ASAP1, GPSM2, WNT7B, DAG1, ATP9A, KAT6A, DIP2C, ZNF652, TSKU, TMEM154, MYB, RFC3, GXYLT1, NXT1, ASB3, AIRIM, STX16, MSH6, ZNF302, EPN2, CDR2L, C1orf74, SRGAP1, AEN, SRCAP, PNKD, GTF3C1, ACAD9, PRPF3, ARID1A, VHL, ANGEL2, RBM10, MIDN, QNG1, JOSD1, BLVRA, LAMP2, TNRC6B, TGFBR2, PNKP, SLC37A1, NUP37, CBFB, ACBD7, BCL2L2, EVI5L, PHF11, GREB1, USP24, LNPK, LDLR, ANKRD27, KBTBD2, GAN, NUP93, PRKX, DEPDC1, ZNF324, UBE2Z, NSUN6, PTPN1, IRX2, CCDC170, CYRIB, ZSWIM6, BCL2, HMGB3, INSIG2, NFE2L2, ZNF480, ZNF721, ZBTB24, SLC31A1, MYD88, MRGBP, MTIF2, PRDM10, MNT, NANS, SNN, PPP1CA, RIC8B, CHAF1B, PLD1, PAK1IP1, TTC39C, BIRC6, EXOSC9, TMEM80, LHX4, TSC22D1, MBD6, E2F7, CFAP410, BNIPL, TMC6, TUBGCP5, SUOX, GRHL2, TBC1D13, SLF2, SEMA4C, GK5, MSI1, MAP3K9, BAG4, RAC1, SLC35E3, MRI1, DNTTIP1, CLCC1, ID3, ZNF706, EYA2, UCK2, SELENOO, CACYBP, MBP, TRERF1, TMEM177, PLEKHM1, CEP20, DENND4B, ZFHX3, TKFC, SPSB3, SEC24C, MGAT2, C9orf152, VPS33A, RC3H2, IL17RC, COX10, EIF4G1, TSPAN17, ZDHHC17, TDP1, STAP2, SYT12, ZBTB34, OXTR, ZCCHC3, IPO4, ZNF792, PCNX3, AKAP7, CAPRIN2, LNPEP, VPS37C, CD47, RAB24, NT5DC1, PDE8A, BCL11B, TINF2, SLC35A4, VPS37A, DDX50, UCHL3, TTPAL, TMEM268, L2HGDH, NOSIP, SHLD2, IBTK, CTDSPL, RAB37, CPEB3, PRXL2A, SSH2, PAN3, CANT1, ENOPH1, TMEM170B, ZNF10, IKZF4, ZDHHC8, TUBB2A, OSBP, KIF3B, EVI5, COMMD2, YWHAE, LSG1, DCP2, ZNF786, EFNB2, CYP4F11, FASTKD2, RNF44, STX2, IFT122, METTL25B, PIK3CA, WDR5, ETV5, TMEM33, CCNL1, PBX2, PTOV1, UBE3C, TOM1L2, CCDC107, ANKRD46, HOMER3, SLC7A5, BAG5, DCBLD2, ZNF791, DLST, PIEZO1, SLC25A51, DENND5A, ZFP36, ABCF3, ZCCHC14, PTP4A2, SENP2, MCM3, SHOC2, ASB13, TCF20, APEH, MAN1B1, DYNLRB1, MEAF6, USP6NL, FH, DSTN, RCN1, RXRA, COPB1, FJX1, NFIB, SOWAHC, RASEF, DUSP28, SNX6, SLC39A11, PARS2, RBM27, STK35, DAAM1, RFC1, TANK, CLK3, ZNF431, TMEM41A, LAPTM4B, PPP6C, INO80D, ARHGEF10, RGCC, DCAF7, PAPOLA, HELZ, RAB8B, CHFR, SUPV3L1, STBD1, NUFIP2, PHTF1, ANKRD13A, GPBP1L1, SHTN1, MED23, XRCC5, NFE2L1, ZNF485, GCNT1, KANK1, TRIM24, DYRK2, TANC2, DCUN1D3, ATP1B1, USP42, NIN, RBM38, UFC1, ZNF680, HRK, TESK1, SGPL1, GOLGA2, VTI1B, ATRIP, CES2, DAZAP2, ZC3H18, TMEM18, EML2, AK3, PRKAG2, PLEKHH1, CNST, RPP14, SFN, SLC29A1, TFB2M, DUSP8, EMG1, BATF, FBXO45, CDKN1A, R3HDM4, SEL1L3, TPM4, ENY2, WDR37, ZNRF3, LUZP1, KCNS3, LCLAT1, TSR1, MOSPD2, TASP1, HCN3, ZNF813, NUDT21, RAB11FIP1, CCNJ, TYW3, PRDM4, CERK, USP14, MLF2, CEP63, NPEPPS, ABCF2, LTBR, PDK3, SELENOT, ZNF274, BAG6, CBX1, ZNF827, YDJC, TRIAP1, TMEM181, RPS6KA2, ICAM3, ZNF2, ZDHHC9, ADAMTSL5, MTF2, COXFA4, ARID3A, PSMG4, ZNF28, ILRUN, ACKR3, MEF2D, ACACA, ASNSD1, UBE3A, HRAS, ZNF525, ZBTB14, BCAS1, CRKL, OGFR, ARHGEF12, KLC1, RHOT1, MRPS10, ARID5B, TYW1B, RIMOC1, GATAD2A, ANKFY1, RUSC1, ZNF544, CHST3, TADA1, RERG, SLC27A3, ATP8B2, TRIM37, PFKFB3, RBL2, AASDHPPT, SUV39H1, MROH1, TP53TG3, LCOR, BST2, NFAT5, ACP2, BCAS3, EFHD2, INTS13, P2RY11, RET, SDE2, PRKCE, JADE2, SESN1, ZBTB48, GTF2E1, ADORA2B, ONECUT1, DDOST, MRPL17, RRM2B, NPHP3, TNRC6A, IP6K1, MED20, PEX7, TSC1, SMIM7, PLAAT3, RNMT, EML4, CA12, KLHL5, DAP, ALG6, CXorf38, PPP2R5E, STK3, ZBTB46, ZNF562, SDAD1, C11orf52, MKLN1, PIK3R1, RIPPLY3, SCAP, TBC1D2B, USP9X, TNPO1, DCTN1, ADGRV1, DENR, BPNT2, REXO1, ZNF696, MVD, SPRY1, CEBPB, TIMM8A, IVD, ZNF395, ZNF618, TUFT1, CETN3, YAP1, BRI3BP, HNRNPF, YIPF6, ENTPD6, MGMT, EFHD1
